Paper: PMC11394539
Source: Rummagene, which extracts columns of genes from supplementary tables. Genes are given as human symbols even where the study used another organism, and not in the table's order.

Column: cancers-16-03057.nxml-Table_1-Target_Transcripts
Genes (18): SOCS3, TUFT1, PDK1, BAALC, PIK3CA, CDK14, NFKB1, RASA1, NRP2, MMP13, BMPR1B, FBXW7, KIF4A, SOX4, SYVN1, STAT3, RNF38, MUC1
